Gene lists read by software from the paper's tables and supplementary files (Rummagene). Names were converted to human gene symbols, whatever the organism studied; row order is not kept.

Genes (95): ALYREF, ANAPC11, ANAPC13, ATP6V0C, ATP6V1F, ATP6V1G1, BANF1, BRI3, BRIX1, BUD31, C17orf58, C1D, CCDC43, CDC42SE1, CHMP3, CHMP4B, COX17, COX20, COX6A1, COX6C, CPSF4, CRCT1, CYCS, DDX5, DROSHA, EIF1, EIF6, ENSA, EXOSC6, FAM32A, GFER, HAPLN2, HMGCS1, HRK, LAMTOR2, LAMTOR4, LLPH, LSM12, MCCD1, MED10, MED21, MED30, MRPL12, MRPL36, MRPL41, MRPL9, MRPS14, MRPS21, MRPS23, MRPS34, MRPS35, MRPS7, NDUFC2, NME2, NSMCE2, PDCD5, PDRG1, PFDN2, PIGC, PMF1, PPP1R2, PPY, PRR13, PSMA7, PSMG3, PTMS, RAB1A, RAD1, RMI2, ROMO1, RPL18, RPL27, RPL30, RPL36AL, RPL37, RPL38, RPS25, SCNM1, SDHC, SKP2, SNAPIN, SNF8, SPRR2G, SRP9, SUMO2, SUPT4H1, TEN1, TIMM10, TIMM13, TOMM20, VPS25, WDR70, YEATS4, YPEL5, ZBTB35
Column: 41467_2023_39313_MOESM6_ESM.xlsx-CRISPR_essential_nonessential-Protected_genes_within_CRISPR_essential
Caption: overall high expression across tissues for the protected gene set (Fig. 5d; p = **3**)  Supplementary Dataset 3

Genes (9): C20orf173, CLEC2A, KRTAP1-1, NANOGNB, NOTO, PDE6H, SPRR4, TEDDM1, ZG16
Column: 41467_2023_39313_MOESM6_ESM.xlsx-CRISPR_essential_nonessential-Protected_genes_within_CRISPR_non-essential
Caption: overall high expression across tissues for the protected gene set (Fig. 5d; p = **3**)  Supplementary Dataset 3

Genes (55): ACTB, ANKRD65, ATF4, AURKAIP1, CELSR2, CPSF1, CRIPTO, DDN, DEXI, EEF1A1, FBXL6, FOXD4, GEMIN4, GEMIN7, GPR61, HIGD2A, HNRNPA1L2, HSPA8, HYPK, IMP3, INHBE, KRTAP17-1, KTI12, LSM10, MARS2, MED11, MED7, MIS12, MRPL28, MRPL53, MST1, NUP62, PARS2, PCBP1, PELO, POP7, PREB, RBMXL1, RMI1, RPL15, RPL8, SF3B5, SNAPC2, SRSF2, TAF7, THAP11, TONSL, TRAPPC1, TRAPPC5, TUBA1B, UBE2M, UQCRQ, UROD, VPS28, ZBTB17
Column: 41467_2023_39313_MOESM6_ESM.xlsx-CRISPR_essential_nonessential-Unrotected_genes_within_CRISPR_essential
Caption: overall high expression across tissues for the protected gene set (Fig. 5d; p = **3**)  Supplementary Dataset 3

Genes (129): ACTL7B, ACTL9, ADAM20, ALPI, APOA4, APOF, ATOH1, C10orf120, CABS1, COX7B2, DCAF4L2, DDI1, DEFB126, FEZF1, FEZF2, FNDC9, FOXB1, FOXB2, FOXE3, FUT5, FUT9, GARIN6, GJA10, GJA8, GPR148, GPR151, GPR31, GPR45, GSX2, HOXB1, HOXD12, HTR1A, IFNA21, IFNA5, IFNB1, IRGC, KCNA10, KHDC3L, KRT36, KRT37, KRT85, KRTAP11-1, KRTAP13-2, KRTAP17-1, KRTAP19-3, KRTAP3-2, KRTAP5-2, LBX1, MAS1L, MBD3L1, MC2R, MC3R, MC5R, MRGPRX1, MRGPRX4, MSGN1, MYF5, NANOS2, NEUROD4, OLIG3, OR10A2, OR10H1, OR10S1, OR13D1, OR14A16, OR1E2, OR1G1, OR1L6, OR1N2, OR2C1, OR2D3, OR2L3, OR2T10, OR2T33, OR3A1, OR3A2, OR3A3, OR51B6, OR52B2, OR52E8, OR52K2, OR52L1, OR52W1, OR5C1, OR5P2, OR5P3, OR6A2, OR6S1, OR8A1, PBOV1, PGK2, POTEG, POU4F3, PPP3R2, PRLH, PRLHR, RBMXL2, RBP3, REG3A, RFPL3, RFPL4B, RNASE10, RNASE13, RNF113B, RP1, RP1L1, RXFP3, SLC18A3, SLC25A2, SLITRK1, SOX14, SPEM1, TAAR1, TAS2R1, TAS2R13, TAS2R42, TAS2R46, TAS2R50, TAS2R8, TKTL2, TRIML1, TSHB, TSPYL6, UBQLN3, USP17L2, VN1R2, VPREB1, VRTN, ZNF648
Column: 41467_2023_39313_MOESM6_ESM.xlsx-CRISPR_essential_nonessential-Protected_genes_within_CRISPR_essential_1
Caption: overall high expression across tissues for the protected gene set (Fig. 5d; p = **3**)  Supplementary Dataset 3

Genes (1569): A4GALT, AAMDC, AANAT, ABI3, ACBD6, ACKR5, ACTA1, ACTB, ACTBL2, ACTC1, ACTL7B, ACTL8, ACTL9, ACTRT3, ADAM20, ADAM21, ADAM29, ADAP1, ADCY2, ADM, ADM2, ADO, ADRA2A, ADRA2B, ADRA2C, ADRB1, ADRB2, AEBP2, AGXT2, AHDC1, AHSP, AKAP19, ALDH1B1, ALPI, ALPP, ALYREF, AMIGO1, AMIGO2, AMIGO3, AMN1, AMY2A, AMZ2, ANAPC11, ANAPC13, ANG, ANKH, ANKRD33, ANKRD33B, ANKRD34A, ANKRD34B, ANKRD45, ANKRD65, ANP32D, ANP32E, ANXA2R, APLNR, APOA2, APOA4, APOBEC4, APOD, APOF, APOLD1, AQP4, AQP6, ARHGAP23, ARHGDIG, ARHGEF15, ARHGEF33, ARL14, ARL16, ARL4C, ARL4D, ARL5C, ARPC5, ARSA, ARSI, ASB16, ASCL1, ASCL4, ASIC3, ASPRV1, ATF4, ATF6, ATOH1, ATOH8, ATP6V0C, ATP6V1E2, ATP6V1F, ATP6V1G1, ATXN7L3B, AURKAIP1, AVPR1A, B2M, B3GALT1, B3GALT4, B3GALT5, B3GALT6, B3GNT2, B3GNT7, B3GNT8, B3GNT9, B4GALT3, BAHD1, BANF1, BAP1, BARHL2, BASP1, BBS10, BBS12, BCL6B, BDKRB1, BGLAP, BHLHA15, BLCAP, BLOC1S1, BNIPL, BOLA1, BOLA3, BRI3, BRIX1, BTBD18, BTBD6, BTG2, BUD31, C10orf120, C10orf62, C10orf71, C11orf68, C11orf86, C11orf87, C12orf60, C12orf71, C14orf119, C17orf107, C17orf58, C19orf33, C19orf73, C1D, C1QA, C1QB, C1QC, C1QTNF3, C1orf115, C1orf162, C1orf21, C1orf210, C1orf216, C1orf226, C1orf53, C1orf54, C20orf173, C20orf202, C2CD4D, C3AR1, C3orf70, C3orf80, C5orf22, C5orf24, C6orf120, C6orf15, C8orf33, C8orf48, CABS1, CACNG1, CACNG4, CALHM2, CALM2, CALML3, CALML5, CALML6, CAMK2N2, CAMKMT, CAMKV, CAPN14, CAPNS2, CAPS, CAPZA3, CBLN2, CBY3, CCDC116, CCDC152, CCDC166, CCDC43, CCDC50, CCDC51, CCDC54, CCDC70, CCDC71, CCDC71L, CCDC74B, CCDC8, CCDC85B, CCDC91, CCIN, CCL28, CCNL2, CCR1, CCR2, CCR3, CCR4, CCR5, CCR6, CCR8, CCRL2, CD14, CD209, CD247, CD27, CD48, CD68, CD7, CD79B, CD9, CD93, CDC42EP4, CDC42EP5, CDC42SE1, CDCA3, CDCA4, CDH12, CDH18, CDK3, CDK5, CDK5R1, CDK5R2, CDKN2AIP, CDR2L, CDRT15, CEBPE, CELSR2, CELSR3, CEP19, CFAP141, CFAP184, CFAP90, CGGBP1, CH25H, CHCT1, CHML, CHMP1B, CHMP3, CHMP4B, CHN2, CHPF, CHRAC1, CHRM1, CHRM3, CHRM5, CHRNE, CHRNG, CHST1, CHST14, CHST2, CHST3, CHST4, CHST5, CHST6, CIB4, CILP2, CIMIP1, CIMIP6, CIRBP, CISD3, CITED2, CLDN1, CLDN14, CLDN20, CLDN23, CLDN6, CLDN8, CLDN9, CLEC14A, CLEC2A, CLEC4G, CLPTM1L, CMAS, CMKLR1, CNIH2, CNR1, CNR2, COA3, COL8A2, COMMD1, COMMD2, COMMD5, COX14, COX17, COX20, COX6A1, COX6B2, COX6C, COX7A1, COX7B2, COXFA4L2, CPN2, CPSF1, CPSF4, CPSF4L, CRCT1, CREBZF, CREG1, CRIPTO, CRYGC, CSNK1A1L, CSRNP1, CSTF2T, CTAGE1, CTNND2, CTXN3, CXCL1, CXCR1, CXCR2, CXCR4, CXCR6, CXXC1, CXXC5, CYCS, CYP1A1, CYP1A2, CYP26A1, CYP27B1, CYP51A1, CYP8B1, CYS1, CYSLTR2, DALRD3, DAP, DAXX, DCAF16, DCAF4L1, DCAF4L2, DCXR, DDI1, DDIT4, DDN, DDX28, DDX5, DEDD, DEFA4, DEFB124, DEFB126, DEFB136, DERL1, DESI2, DEXI, DIO3, DIRAS1, DIRAS2, DIRAS3, DISP2, DLX3, DMRTA2, DNAJB7, DNAJB9, DNAJC19, DNAJC21, DNAJC28, DNAJC30, DNASE1L2, DOK2, DOLK, DPEP3, DPH2, DPM3, DPPA5, DPT, DRC8, DRD1, DRD5, DROSHA, DSCC1, DSEL, DTD2, DTX3, DUOXA1, DUOXA2, DUSP12, DUSP15, DUSP18, DUSP23, DUSP6, EBF4, EBLN2, ECEL1, EDDM3A, EEF1A1, EFCAB9, EFNA3, EFNA4, EFR3B, EGR1, EGR2, EGR3, EID1, EID2B, EID3, EIF1, EIF5A2, EIF6, ELFN2, ELL3, ELOF1, EML6, ENAH, ENC1, ENSA, EOMES, EPHB6, EPM2AIP1, EPO, ERC1, ETV4, EXOSC6, F11R, FADS6, FAM163A, FAM167B, FAM171A2, FAM185A, FAM217B, FAM24A, FAM32A, FAM43A, FAM43B, FAM50B, FAM89A, FBXL6, FBXL7, FBXO34, FBXO46, FBXO48, FCER1G, FCGR3A, FCRLB, FEM1A, FEZF1, FEZF2, FFAR3, FGA, FGF10, FGF12, FGFBP1, FGFBP2, FGFBP3, FHL3, FIBIN, FICD, FIS1, FKBP14, FKBPL, FLG, FLRT2, FNDC9, FOXA1, FOXB1, FOXB2, FOXC2, FOXD2, FOXD3, FOXD4, FOXE1, FOXE3, FOXF1, FOXG1, FOXH1, FOXI1, FOXI2, FOXJ1, FOXL1, FOXQ1, FOXS1, FPR1, FPR2, FPR3, FREY1, FTL, FUT1, FUT2, FUT3, FUT5, FUT6, FUT9, FZD10, FZD2, FZD5, FZD7, FZD8, G0S2, GABARAPL1, GABRD, GALNT4, GAPT, GARIN6, GAST, GATAD1, GBX2, GCGR, GCNT1, GCNT3, GCNT4, GDF11, GDF9, GDNF, GDPGP1, GEMIN4, GEMIN7, GFER, GH1, GHR, GIMAP4, GIMAP5, GIMAP6, GJA1, GJA10, GJA4, GJA5, GJA8, GJA9, GJB2, GJB3, GJB4, GJB5, GJB6, GJB7, GJC1, GJD2, GLRX2, GLTPD2, GMNC, GNB4, GNG13, GNG4, GNGT2, GNPNAT1, GOLPH3, GOLPH3L, GOLT1A, GOLT1B, GP1BA, GPBAR1, GPR12, GPR148, GPR15, GPR151, GPR17, GPR19, GPR21, GPR27, GPR3, GPR31, GPR4, GPR45, GPR55, GPR6, GPR61, GPR62, GPR63, GPR65, GPR75, GPR84, GPR88, GPRIN1, GPRIN2, GPRIN3, GPT, GPX1, GRB2, GREM1, GREM2, GRID2IP, GRM2, GSTM5, GSX2, HAND2, HAPLN2, HBM, HBQ1, HCAR1, HCAR2, HCAR3, HCRT, HCST, HDAC10, HDHD3, HEBP1, HELT, HES1, HES4, HESX1, HEXIM1, HIGD1B, HIGD2A, HILPDA, HIRIP3, HMGB2, HMGB4, HMGCS1, HMGN4, HMX2, HMX3, HNRNPA0, HNRNPA1L2, HNRNPF, HOXA3, HOXB1, HOXB3, HOXB5, HOXC11, HOXC12, HOXC4, HOXC5, HOXC6, HOXD10, HOXD12, HOXD13, HOXD3, HOXD4, HOXD8, HOXD9, HPDL, HPS6, HRC, HRCT1, HRH1, HRH2, HRK, HS3ST1, HS3ST5, HS3ST6, HSBP1, HSD11B1, HSD17B7, HSPA1L, HSPA2, HSPA8, HSPB3, HSPB6, HSPB9, HTR1A, HTR1B, HTR1D, HTR1E, HTR1F, HUS1B, HYAL1, HYPK, IAH1, ICAM2, ID2, ID3, IER2, IER5, IFITM5, IFNA5, IFNB1, IFNE, IFNG, IFRD2, IFT70A, IGIP, IL10, IL17C, IL20, IL23A, IL32, IL40, IMP3, INHA, INHBE, IQCC, IQCF6, IRF2BP1, IRGC, IRS1, IRX1, IRX5, ISG15, ISLR, ISLR2, ITLN2, ITPRIP, JMJD8, JTB, JUNB, KCNA1, KCNA10, KCNA3, KCNA4, KCNA5, KCNA7, KCNE3, KCNE4, KCNF1, KCNJ11, KCNJ13, KCNJ15, KCNJ16, KCNJ2, KCNJ4, KCNK12, KCNS2, KCNS3, KCTD2, KDM6B, KEAP1, KHDC1, KHDC1L, KHDC3L, KIF4B, KIFC2, KISS1, KLHDC7A, KLHDC9, KLHL17, KLHL25, KLHL29, KLHL9, KLLN, KLRF2, KLRG1, KPLCE, KPNA7, KPRP, KRABD2, KRCC1, KREMEN2, KRT1, KRT31, KRT36, KRT37, KRT6B, KRT85, KRTCAP2, KRTDAP, KTI12, L1TD1, LAMB2, LAMTOR2, LAMTOR4, LBX1, LCE1B, LCE6A, LCMT2, LDHAL6B, LEKR1, LENEP, LEP, LIAT1, LIG4, LILRB1, LILRB4, LIMD2, LIME1, LINGO2, LINGO3, LIPT1, LIPT2, LITAF, LLPH, LMBRD2, LMF2, LPAR5, LPCAT1, LPCAT3, LPGAT1, LRG1, LRRC14, LRRC14B, LRRC18, LRRC24, LRRC3, LRRC30, LRRC3B, LRRC3C, LRRC4, LRRC4C, LRRC70, LRRC8D, LRRD1, LRRN1, LRRN3, LRRTM1, LRRTM2, LSM10, LSM12, LTA, LTB4R, LTB4R2, LUM, LUZP1, LY6E, LYPD2, LYPLA2, LYSET, LYSMD1, LYZ, M6PR, MAB21L1, MAB21L2, MAD1L1, MAFA, MAFG, MAFK, MAGEF1, MAGOHB, MALSU1, MANSC4, MAP1A, MAP1LC3B2, MAP3K12, MAP6D1, MARCKSL1, MARS2, MAS1L, MBD3L1, MBD6, MBOAT2, MC1R, MC2R, MC3R, MC4R, MC5R, MCCD1, MCEE, MCHR1, MDK, MED10, MED11, MED21, MED30, MED7, MEOX1, MESP2, METRN, MEX3B, MFSD6L, MGAT1, MGAT3, MGP, MGST3, MIB2, MIEN1, MIF4GD, MIS12, MISO1, MKRN3, MLF1, MOAP1, MOGS, MORN2, MPC2, MPLKIP, MPV17L, MPZ, MRFAP1, MRFAP1L1, MRGPRX1, MRGPRX3, MRGPRX4, MRPL12, MRPL28, MRPL36, MRPL41, MRPL48, MRPL51, MRPL53, MRPL9, MRPS14, MRPS21, MRPS23, MRPS33, MRPS34, MRPS35, MRPS7, MSGN1, MSI2, MSL1, MST1, MST1R, MTMR12, MTPN, MUC12, MUCL1, MXRA8, MYADM, MYADML2, MYF5, MYF6, MYH1, MYH4, MYH8, MYL10, MYNN, MYO10, MYO18A, N4BP3, NAA11, NACA2, NACAD, NANOGNB, NANOS2, NAP1L5, NAT2, NAT8, NAT9, NCEH1, NDFIP2, NDN, NDRG1, NDUFA8, NDUFAF3, NDUFAF6, NDUFB2, NDUFC2, NDUFS6, NEFM, NENF, NEU2, NEU4, NEUROD1, NEUROD4, NEUROG2, NEUROG3, NFIL3, NGF, NHLH1, NHLH2, NHLRC4, NIT1, NKAPL, NKD2, NKG7, NMB, NME1, NME2, NME3, NMUR1, NNAT, NOG, NOS1AP, NOTO, NPAP1, NPB, NPBWR2, NPL, NPM3, NPPB, NPW, NPY1R, NPY2R, NPY5R, NR2C2AP, NRGN, NRIP2, NRN1L, NSMCE2, NSUN5, NT5C, NTF4, NUP62, OBSL1, OLFML3, OLIG3, OMP, OOEP, OPRL1, OSR1, OTOS, OXCT1, OXCT2, OXER1, OXGR1, OXSM, P2RX2, PABPC3, PAIP1, PAIP2B, PALM3, PAQR7, PAQR8, PARS2, PATE4, PBOV1, PCBP1, PCDH18, PCDH8, PCED1B, PCP4L1, PDCD5, PDE12, PDE6G, PDE6H, PDIA2, PDP2, PDRG1, PEA15, PEG3, PELO, PER1, PET117, PEX19, PFDN2, PFDN4, PFN2, PFN3, PGBD2, PGBD4, PGK2, PGP, PHF23, PHLDA1, PHOSPHO2, PIANP, PIGC, PIGM, PIGQ, PIGX, PILRA, PIP, PIRT, PKDREJ, PLCXD3, PLEKHN1, PLGRKT, PLXNB2, PMCH, PMF1, PMM2, PNMA1, PNMA2, POLE4, POP7, POPDC3, POU3F2, POU3F3, POU4F3, PPBP, PPDPF, PPP1R16A, PPP1R2, PPP1R26, PPP1R27, PPP1R35, PPP1R3B, PPP1R3D, PPP3R1, PPP3R2, PPY, PRAMEF12, PRCD, PRDX5, PREB, PRF1, PRKAR1A, PRKCE, PRLH, PRLHR, PRM2, PRMT2IP, PRMT6, PRND, PRR13, PRR15, PRR15L, PRR19, PRR22, PRR7, PRR9, PRRT2, PRSS1, PRSS35, PSAPL1, PSMA7, PSMB11, PSMG3, PSPN, PTAFR, PTGER1, PTMS, PTN, PTRH2, PTX4, PURA, PYDC1, PYY, QRFP, RAB1A, RAB22A, RAB30, RAB40B, RAB42, RABGAP1L, RAC3, RAD1, RAD21L1, RAG1, RAI14, RANGRF, RAP2B, RARRES1, RASAL2, RASD1, RBFOX3, RBKS, RBM12, RBM15B, RBMXL1, RBMXL2, RBP3, RBP5, REG1A, REG3A, RELL2, REP15, RETN, RFPL3, RFPL4B, RGL1, RGS19, RGS9BP, RHBDL1, RHOC, RHOH, RIIAD1, RMI1, RMI2, RNASE10, RNASE13, RNASE2, RNASE3, RNASE4, RNASE6, RNASE7, RNASEH2C, RNF113B, RNF114, RNF152, RNF168, RNF181, RNF182, RNF183, RNF186, RNF44, ROMO1, ROPN1L, RP1, RP1L1, RPL10L, RPL15, RPL18, RPL22L1, RPL27, RPL30, RPL36AL, RPL37, RPL38, RPL39L, RPL8, RPP25, RPRD1B, RPRM, RPRML, RPS25, RRAD, RSRC1, RTL1, RXFP3, RXFP4, S100A10, S100A11, S100A12, S100A13, S100A14, S100A16, S100A2, S100A3, S100A4, S100A5, S100A6, S100A8, S100A9, S1PR1, S1PR2, S1PR3, S1PR4, S1PR5, SALL1, SALL3, SAMD10, SAMD12, SAP25, SCAND1, SCG2, SCHIP1, SCNM1, SCNN1D, SCRT1, SDCBP2, SDF2, SDHAF1, SDHC, SDR42E1, SECTM1, SEMA5A, SEMA6D, SEMG1, SENP8, SEPHS2, SERP1, SERPINB3, SERPINB4, SERTAD2, SERTAD3, SERTM1, SF3B5, SFN, SFT2D2, SFTPA1, SFTPA2, SFTPC, SH2D1B, SHC1, SIT1, SKP2, SLA2, SLAMF6, SLC16A11, SLC16A13, SLC18A3, SLC1A3, SLC25A11, SLC25A19, SLC25A2, SLC25A21, SLC26A2, SLC2A4RG, SLC33A2, SLC35A4, SLC35D3, SLC35G2, SLC35G3, SLC35G5, SLC39A11, SLC39A4, SLC48A1, SLC51A, SLC52A1, SLC52A2, SLC7A4, SLIRP, SLITRK1, SLITRK3, SLURP1, SMUG1, SMYD3, SNAPC2, SNAPIN, SNF8, SNN, SNRPN, SOCS1, SOCS3, SOCS4, SOCS5, SOCS6, SOSTDC1, SOWAHB, SOX11, SOX12, SOX14, SOX15, SOX18, SOX7, SP6, SPACA4, SPACDR, SPATA12, SPATA31E1, SPATA31H1, SPEM1, SPN, SPRED3, SPRR1B, SPRR2G, SPRR4, SPRY1, SPRY2, SPTSSB, SPZ1, SRD5A1, SRP9, SRSF2, SST, SSTR1, SSTR2, SSTR3, SSTR5, ST8SIA3, STH, STRA8, STX11, STX19, STX6, SUB1, SUCNR1, SUMO2, SUOX, SUPT4H1, SWSAP1, SYNDIG1L, SYNGR2, SYT4, TAAR1, TAC3, TAC4, TACO1, TACSTD2, TAF1L, TAF7, TAS1R3, TAS2R1, TAS2R10, TAS2R13, TAS2R14, TAS2R19, TAS2R20, TAS2R30, TAS2R31, TAS2R42, TAS2R46, TAS2R50, TAS2R8, TATDN1, TBC1D30, TBCCD1, TCEA2, TCF21, TEDDM1, TEN1, TEX15, THAP11, THAP2, THBS1, THEM4, THEM6, THNSL1, TICAM1, TICAM2, TIFA, TIFAB, TIGD2, TIGD3, TIGD4, TIGD6, TIGD7, TIMM10, TIMM13, TIMM17A, TIPE1, TIPE2, TKTL2, TLR1, TLR10, TLR2, TLR6, TLR9, TLX2, TM4SF19, TMEM100, TMEM102, TMEM119, TMEM139, TMEM140, TMEM150A, TMEM17, TMEM177, TMEM198, TMEM200A, TMEM200B, TMEM200C, TMEM203, TMEM212, TMEM213, TMEM215, TMEM221, TMEM229A, TMEM229B, TMEM235, TMEM238, TMEM41A, TMEM44, TMEM52, TMEM60, TMEM65, TMEM71, TMEM89, TMEM92, TMPPE, TNP1, TOB2, TOMM20, TOMM40L, TOMM7, TONSL, TPBG, TPPP3, TPRG1, TPSD1, TRAM1L1, TRAPPC1, TRAPPC5, TRIM28, TRIM52, TRIM58, TRIM7, TRIML1, TRIO, TRIQK, TSC22D4, TSEN15, TSHB, TSHZ1, TSPAN9, TSPYL1, TSPYL4, TSPYL6, TSSK3, TSSK6, TSTD1, TTC23L, TTC36, TTN, TUBA1B, TUBA4A, TWIST2, TXNDC2, UBE2H, UBE2M, UBE2QL1, UBE2T, UBE2Z, UBL4B, UBQLN3, UBQLNL, UBXN10, UCHL5, UCK2, UCN, UCN2, UCN3, UFC1, UQCRQ, UROD, USF1, USP19, UTP14C, VAMP4, VAMP8, VCF1, VKORC1L1, VMO1, VN1R1, VN1R2, VPREB1, VPS25, VPS28, VRTN, VSIG8, VSNL1, VSTM2B, VSTM5, VWA5B2, WDR6, WDR70, XCR1, XIRP1, YEATS4, YPEL2, YPEL5, ZBED2, ZBED4, ZBED6, ZBED8L, ZBTB12, ZBTB17, ZBTB22, ZBTB26, ZBTB3, ZBTB35, ZBTB38, ZBTB39, ZBTB4, ZBTB43, ZBTB45, ZBTB6, ZBTB9, ZC3H10, ZCCHC3, ZDHHC19, ZDHHC22, ZDHHC24, ZFAND2B, ZFHX2, ZFP2, ZFP3, ZFP36L2, ZFP42, ZFR, ZG16, ZG16B, ZIC1, ZNF121, ZNF132, ZNF22, ZNF239, ZNF280A, ZNF280B, ZNF319, ZNF324, ZNF324B, ZNF329, ZNF34, ZNF345, ZNF358, ZNF391, ZNF436, ZNF439, ZNF474, ZNF488, ZNF491, ZNF497, ZNF501, ZNF502, ZNF512B, ZNF513, ZNF517, ZNF518B, ZNF524, ZNF526, ZNF580, ZNF581, ZNF594, ZNF596, ZNF600, ZNF629, ZNF646, ZNF648, ZNF654, ZNF660, ZNF664, ZNF668, ZNF672, ZNF688, ZNF7, ZNF70, ZNF706, ZNF71, ZNF750, ZNF768, ZNF770, ZNF771, ZNF80, ZNF83, ZNF835, ZNF837, ZNF860, ZNRF2, ZSCAN10, ZWINT
Column: 41467_2023_39313_MOESM9_ESM.xlsx-Figure_5c_and_S8-Unnamed_2

Paper: PMC10276008 (part 2 of 2)
